Gene lists read by software from the paper's tables and supplementary files (Rummagene). Names were converted to human gene symbols, whatever the organism studied; row order is not kept.

Genes (8): CIITA, GAPDH, NAIP, NLRP1, NLRP3, NLRP7, NOD1, NOD2
Column: vaccines-10-02128.pdf-2-Gene

Paper: PMC9781860
